Paper: PMC8141562
Gene lists read by software from the paper's tables and supplementary files (Rummagene). Names were converted to human gene symbols, whatever the organism studied; row order is not kept.

Column: fmed-08-680997.nxml--Unnamed_0
Caption: also been linked to prognosis, including survival, near-term lung function decline and ILD exacerbation (**Table 2**)  Prognostic ILD plasma/serum biomarkersBiomarkerAGE/sRAGEAnti-MDA-5 AbCA-125CA19-9Calgranulin (S100)CCL-2CCL17CCL-18CD59CRPCX3CL1CXCL4CXCL9CXCL10CXCL13GDF-15ICAM-1IgAIL-6IL-10KL-6LOXL-2MMP-degraded ProteinsMMP-3MMP-7MMP-9MMP-10NeopterinOsteopontinPeriostinSP-ASP-DVCAM-1VEGFVEGF A165bYKL-40
Genes (20): MMP9 MMP7 CD59 MMP10 IL6 CX3CL1 IL10 SFTPD MMP3 MUC1 PF4 CCL17 CXCL10 CXCL9 VEGFA CXCL13 CHI3L1 ICAM1 GDF15 CRP
